Paper: PMC3689694
Gene lists read by software from the paper's tables and supplementary files (Rummagene). Names were converted to human gene symbols, whatever the organism studied; row order is not kept.

Column: pone.0067313.s007.xls-Feuil1-Unnamed_1
Caption: we found a number of drug targets to be regulated in the BRCA1-depleted cells (**Table S5**)  IPA drug targets that displayed an altered translation in BRCA1-depleted MCF7 cells compared to control MCF7 cells. Each gene is annotated in the table with the gene symbol, the relative translatability (polyRNA/totRNA), the GenBank accession number, the gene name, the family and the IPA drugs.(XLS)  Click here for additional data file
Genes (30): PPARA, JAK1, RXRA, GRM8, ITGB3, PDE7A, TNK2, POLE4, COL25A1, CYSLTR1, PPARD, ADH1A, DRD2, TOP1, HELB, AKT3, NPR2, DPYD, FOLH1, CACNA1C, COL8A2, PSCA, COL2A1, THRA, COL5A1, HDAC8, TBXA2R, CDK6, MAP4K5, PIK3CB

Column: pone.0067313.pdf-0-Gene_Symbol
Genes (35): CDK6, RECQL, POLR3G, RUNX1, TRAF4, HIPK2, SMC5, FOXO3, SMC6, CD47, CRTC1, HASPIN, REV1, CRY2, PRKACB, ACVR1B, DDX17, TOP1, DNASE1L3, NFE2L3, POLK, CBX5, THRA, BHLHE41, KMT2E, AKAP5, PTK7, TPR, TRIB3, HDAC8, ASH1L, PHRF1, BRWD1, NDE1, FAM110B
